Paper: PMC4364288
Source: Rummagene, which extracts columns of genes from supplementary tables. Genes are given as human symbols even where the study used another organism, and not in the table's order.

Column: Table_1.PDF-0-Unnamed_0
Caption: Click here for additional data file
Genes (5): DEFB104A, DEFB105A, DEFB106A, DEFB107A, DEFB109B
